Paper: PMC12335816 (part 11 of 13)
Source: Rummagene, which extracts columns of genes from supplementary tables. Genes are given as human symbols even where the study used another organism, and not in the table's order.

Column: NIHMS2099510-supplement-4.xlsx-Correlation_AD_traits-Unnamed_7
Genes (1045): GEMIN8, PEBP1, PPIB, ARV1, MRFAP1, PRR13, UQCC1, CSNK2B, VGF, SDSL, NSUN6, ARMCX4, IFT22, FXYD7, TMEM14B, GDI1, PSMB3, NTM, CTH, ERMARD, OVOL2, CMSS1, MBTPS2, NPY, DCDC1, IMMP2L, HNRNPA1, ARK2C, ZMYND12, ATP5PD, KIT, INTU, ZNF789, BATF3, UBL5, NAT16, SLC25A26, ZCCHC17, TATDN3, COA3, BRINP2, CFAP46, SLC17A8, OCIAD1, PCP4L1, ADRA1D, MAP3K12, BBS5, BCKDK, NOX4, CROT, TRIM9, PYCR2, HABP4, TSPAN7, TIGD4, POLR3K, HMGN1, PRPF4, FDXACB1, TMEM67, SNRPD3, UPP1, CCND1, AADAT, PCP4, POLL, NHP2, INSYN2A, OR10A2, ME2, MRPS25, ACTB, SCPEP1, DNAJC10, HARS2, FBXL12, ST3GAL3, SMIM17, HACL1, GAD1, LGMN, RIMS1, ME1, NRSN1, ABCA4, ZFR2, REEP6, ZNF433, TMEM141, KCNIP1, OLFM4, ZNF549, TBP, TUBG1, ABRACL, BOLA3, ACP1, ATP6V0E2, POLR2G, RIDA, CCDC122, HECTD2, MAK16, ROPN1B, ATP5MC2, RBMX, TMED4, SLC6A17, MICOS13, INTS3, ANAPC4, GAD2, PGM3, ZNF169, AZIN2, CSTF3, BRWD1, PPDPF, DNAJC5G, CHP1, SCRG1, CLPTM1, MLIP, SLC35H1, SLC30A3, FERRY3, IQGAP3, THRAP3, NRBP2, COPG1, SPRED3, NUDT7, MTBP, TAMALIN, NHLRC3, TMEM69, EMC4, SUB1, C5orf22, ACO2, MSLN, MSTO1, THYN1, ERP29, FKTN, TRPC1, DDOST, DCHS2, DNAJC19, NXPH1, LAMB1, BACC1, NDUFA10, DDX25, ALKBH6, AARS2, CST3, NPTXR, ORC3, PDZD11, HDDC3, SEMA5B, MTARC2, L3MBTL1, DRAP1, CDC7, EFR3B, GOLT1B, SNRPA1, IVD, MSH2, VPS45, MAP1LC3A, PARL, COA4, PREP, VDAC2, COPS9, LCLAT1, CCDC13, HES4, AIG1, SSR4, SPIN2B, TIGD1, TNFSF13, MAGED1, SYT5, ANAPC15, PDCD6, ALDOC, IGSF22, TNR, ATP5PF, UQCRC2, XPNPEP1, ACADSB, ZNF215, CCS, BEX1, CELF6, SMS, RIIAD1, RBMX2, AGPAT1, S100A1, FKBP3, TTC14, TET1, NSUN2, RPA3, OST4, C20orf204, VWA5B2, PPWD1, SEC61B, MOV10L1, RAB6D, RINT1, TM2D1, EXOSC7, DPP6, PSMG1, SLC20A1, COMMD3, RAD51AP1, UNC13C, PIM2, MORN2, CORT, CRELD2, MCCC2, RBKS, NEK1, HIGD1A, YPEL4, TTC19, TAF1D, ABCC8, P2RY12, CXCL14, SKIC8, YARS1, TRIB1, GPCPD1, GLB1L, ZNF860, RBM45, SHH, MYCBPAP, SLX4, NUP37, B3GALNT1, BCKDHB, ATR, SPCS1, SPATA31H1, SLC16A6, DBF4B, TM6SF2, QTGAL, COX4I1, MDP1, PSMD10, AGBL4, CIAPIN1, KIAA0753, KIF9, LAMTOR2, IL36R, ACAT1, DAP3, SKP1, ENOSF1, APBB3, MPV17L2, PLXNC1, HARS1, WBP2NL, ST6GAL2, RNFT2, TUBB4B, CFAP69, BEX2, DNAAF9, CCDC169, ETFB, KIFBP, MOXD1, SNRPD1, COL17A1, GNL2, RNASEK, UTP14A, LGI2, GALNT11, LIG3, SCG3, GPHN, DOP1A, TBCA, NDUFAF7, ZNF662, DHRS7B, LRRC73, ZDHHC23, MRPS21, RHNO1, TRAPPC11, PRSS35, WDR75, ATP6V1E1, ATP5F1A, NPR3, PEX7, MEA1, COPS8, CRH, NRXN3, PNPLA4, FREM1, RNF170, ACAD8, SLCO5A1, TMEM191B, DHRS11, SPAG8, ORC6, CMTM5, ACTR10, TXNDC17, TMX2, NDUFB5, PABIR3, BEND5, ZNF114, SMYD3, MTHFD1, NDUFA1, PLGRKT, CATSPERZ, GUCA1A, CES2, IL33, SLC25A5, GSS, HSD17B12, TMEM161B, CFAP298, SDHAF4, SST, TTYH1, ATP6V1G2, AP4B1, MDH2, TMEM116, RGS8, PDHA1, KMO, NDUFS5, SLC32A1, PPP1R2, MRPL40, GPM6A, RAB3B, BPHL, ZNF442, ADAT2, SPRY4, LUZP2, TACR2, ZNF875, XPO4, SPON2, MRPS28, TUBB2A, LRP2BP, BRD9, TRIM67, EIF2B1, DLD, EML6, TBC1D24, TSPOAP1, GALT, KNTC1, FAHD2B, RARS2, MLH1, BMPER, ZNF594, SRP54, PMS2, CDC16, GLT8D1, ANKRD24, RAB36, LY6K, PA2G4, CEP41, ANO1, FDX2, C1orf54, DPY30, ATP5IF1, FN3KRP, BEX3, FAM120B, OPA1, MPHOSPH6, DHDDS, ATG9B, TOMM6, MRPL20, MRPL2, SLC25A3, C2, PITRM1, ELMO2, PDE10A, NRCAM, PECR, VMP1, QTRT2, SPAG7, SMYD5, OSTN, ABHD11, WBP2, BBOF1, POMP, RNF43, EIPR1, ANKRD55, SHC3, ZNF19, DZIP3, ZMYM6, VWC2, MAP3K13, LRRC51, ABCC12, ACTG1, HMCN2, PFDN2, ZNF18, ROR2, TMA7, GHITM, POMGNT1, ACP2, CINP, HSP90B1, PAAF1, DZANK1, PGAP2, FASTKD3, NAP1L5, MRPL15, SCN11A, FADS2, CAPRIN2, SHC1, NUP93, PNKD, NRIP3, S100B, IGF1, PPP1R3E, ATP5PB, RHEB, TSEN2, RAB17, KIF24, ASMTL, PLB1, DMAC1, KREMEN2, DNAH7, EEF1AKMT2, TTF2, BABAM2, TMEM107, RND3, SMIM7, TMEM208, PSMB2, MDK, ZNF135, RPGRIP1L, GABARAP, SLC44A5, GPALPP1, COPS7A, OGDHL, SEZ6, PXDN, SPARCL1, FANCA, NUCB2, TXN, TECTA, DNAJB11, TRIM54, TRIM45, SARS1, CCKBR, ZNF682, PKD1L1, GIT2, ZNF385D, DYNC2LI1, PLAGL1, ZMAT1, MINAR1, NUDT2, MRPS9, PCYOX1L, LYRM1, NDUFC2, IFT25, HSD17B8, WARS1, SCG2, GLOD4, EIF3M, UBXN8, DNER, DTNB, ASS1, UNC79, IL21R, TDRKH, ALKBH2, USP11, CITED1, TMEM101, CEP83, CHCHD6, PPEF1, WNT7B, CSTF2, DECR1, AP1S1, THOC7, AIMP2, SEC31A, VPS8, CFAP221, TXN2, DDHD1, CA12, SPATA20, SDHB, DNAL4, DUS2, THOC1, ATP5F1B, TGFBR3L, PCED1B, TCEAL4, CFAP91, KLHDC9, CGREF1, MPC1, RUVBL1, SND1, PTPN5, SORCS1, SPRYD7, TRAPPC4, HOPX, GBF1, DPH7, BBS4, SLC35B1, MECR, TARS2, HMGB2, TMSB4X, TRANK1, FRMPD2, NAT10, GALE, GART, ATPAF1, PAMR1, UBE2V1, EXOC1, ETNPPL, PFN2, ADAMTS17, CCDC184, SYTL5, CRISPLD1, RRAGB, TCTN2, KCTD13, VPS25, PFDN6, TSR2, ALG13, EDEM1, FBN3, SPHKAP, NEDD8, NDUFA2, PDE7A, MEIS3, PTN, COX10, TUBB2B, PSENEN, PSMB4, MRPL30, NDUFB8, CCPG1, NEK10, ZNF512, LOXHD1, UGP2, GCSH, CALR, ERI3, EMD, SLC25A33, RANBP1, PCDHGC5, EHHADH, NOS1, COQ6, ECHS1, EPCAM, TERF2IP, ATP5MC1, EMC7, MRPS22, GSTZ1, TMEM223, COX18, FHIP1B, ATP6V1G1, DLX1, GNG3, NUCB1, MYO5C, EIF3K, EPHX2, SWI5, BFSP1, ALDH5A1, RUSF1, VDAC1, COL13A1, PFKM, ENPP5, GSTK1, MTF2, LETMD1, PRKAG1, CHID1, MRPL16, MPZL3, PCSK1, BRK1, USP4, ZNF320, ATP5MG, LRRC49, C6orf62, NAA10, UBLCP1, SIRT5, HMGN2, TRAPPC1, ABCC11, EBNA1BP2, COPZ1, FFAR4, DMKN, FABP5, CSNK2A1, CDCA8, NMRAL1, TAC3, DPH2, PSMA5, ROBO3, MARCKSL1, ADTRP, C8orf34, AGBL1, FNDC5, MANBAL, TCTN3, OGA, ACAD9, FAM120A, WBP1, MRPS16, KCNF1, PSMA3, RTL8C, TRAP1, RANBP17, FAHD2A, NDUFA6, CHML, SUPT7L, DUSP28, SCFD2, MYLK3, SH2D5, GTF2H3, SAMD13, NAA20, LYPD6B, ATAT1, PEMT, NARS1, KRABD5, TMEM231, RERG, DHRS7, LSM3, HNRNPH2, IMPDH2, NDUFA9, MKNK1, DCDC2, MYOZ1, RPAIN, MEST, PDIA3, PSMD14, HMGCL, TCEAL5, PPCS, TUFM, GRIPAP1, PARN, ADHFE1, SYTL2, ACO1, TCIM, PRMT8, GMDS, COQ4, COQ9, ARL6IP1, COG7, TAC1, PRDX2, TNFRSF18, NRP1, RNF181, ZNF177, AQP11, AGL, TMEM256, FIGNL2, BEX4, ITPA, GRIK1, LRSAM1, DELE1, GFUS, KLHL14, GRIK2, PCCB, OSGEP, NDUFS6, EIF3F, DDB1, CCDC14, VPS33B, UGGT2, PRLHR, PTCD3, PPP1R7, GSAP, ALG6, ZNF518A, HSPB3, GCDH, COX15, CAPZB, TMEM191C, OSCP1, SMIM10L2B, RAB37, PENK, LAS1L, PMPCA, GFM1, PRSS16, LYRM9, KIRREL2, THPO, ARF1, EARS2, ANAPC10, EXOSC1, UBAP2L, DHX57, TKFC, OXTR, GARNL3, CES3, LONP2, ADAM15, DNAAF11, UBASH3B, PSMB1, LSM5, SULT1A1, GSTA4, PYROXD1, CHCHD7, HDIP1, COG1, SEC23IP, TRIM66, PSME2, ISCU, CCBE1, SFPQ, ERFE, MRPL32, UBAP2, TUBG2, RHCE, HAPLN1, TM7SF2, EXOC3L1, MAGEH1, TACR1, ECSCR, GUF1, DNAJC7, UQCR10, NHS, ADGRF3, B9D1, RPH3A, GLYR1, E2F3, PNMA3, RBM5, RABEPK, GCKR, DYDC2, NUP133, DUS4L, CHMP2A, RBP1, GLO1, FADS1, ZCCHC12, COX6B1, CREB3L1, SDHA, PGAM1, ACOT4, MRPL58, HADHA, SLFN5, EIF4A1, PLAA, NDUFV1, GPRASP1, SCFD1, TMEM234, SORCS3, CPLX3, LMLN, TIMM8B, PLRG1, KHDRBS1, HMGB3, ATP5F1C, MRPL37, NIT1, NDUFA7, HEY1, IMMT, TRMT9B, KXD1, TMEM158, DNAH1, ABITRAM, PNPO, TMCO1, PCNX2, ME3, RPL15, SLC16A14, TXNDC15, ADCYAP1, GINS2, MROH7, TCERG1, BCKDHA, RBP4, C17orf58, EXOSC9, PCDH8, OSBPL3, PPT1, ALDH1L2, MYSM1, HGSNAT, TASP1, HIKESHI, RSPRY1, NEUROD6, PYCR3, ENTPD5, MRTO4, CHCHD2, TMEM205, TLCD1, MRPS18A, SOD1, WDR54, DROSHA, MRPL24, ROBO2, NVL, PAQR7, MRPL3, C18orf32, CHGB, MATCAP1, HEXA, COX16, EID2B, GADD45A, ANKRD42, REPS1, GARIN5A, MPV17, MTR, F3, LRRC3B, ATP9B, FH, DCAF16, COPS6, MARCHF4, SHISA6, MED29, DCT, NSMCE1, CNPY2, GNG4, TMEM178A, POLR2K, SRI, ZNF77, JAK3, SUGCT, REXO5, FAM153A, FAM162A, BDH1, ECH1, ZNF334, NDUFA5, NFS1, DIRAS3, SDHAF1, SVOP, MFSD8, ARSG, ATP5MJ, FIBP, ADAMTSL1, TM9SF4, EFCAB6, IARS1, MICOS10, NRSN2, NPM3, SNRPF, NIPSNAP1, RIC3, TBC1D31, CLIP3, MCTS1, SMIM10L2A, MESP2, ICA1, LIN7B, LIAS, TFCP2, BTC, ZNF843, CPT2, NTNG1, ZNF629, KIF12, SAMD14, CHMP4B, LHX6, ACSL6, TRAPPC9, DPY19L2, NUP85, IFT43, PPIH, ATP6V1D, NEU3, NRN1, VIPAS39, EDF1, STAT4, NECAB2, DIABLO, TIMM23, ODC1, NEK8, CIP2A, ZNF441, PDE6D, IFT27, CA10, ALDH2, IDH2, FBXO16, FARSB, CIMAP1B, ATXN10, RGS20, APOO, ATP6AP2, INTS14, PIGL, CYP4Z1, CD200, VIP, CFAP263, MDH1B, TRAPPC6A

Column: NIHMS2099510-supplement-4.xlsx-Correlation_AD_traits-Unnamed_8
Genes (876): ARRDC2, PIK3R2, MAP2K3, ZRANB1, AMER2, TGFBRAP1, APLN, TNIP1, ASB6, KIAA1958, TNS1, SLC43A3, RABIF, MTRF1L, TXNDC11, RNF220, CREBRF, PDP2, HS6ST1, STX2, ZFTA, GRB10, PACSIN2, RCAN1, ANKRD11, MLANA, PLPP1, SPN, PIP4K2B, IRS2, ZCCHC14, AGAP1, TMEM243, SZRD1, LRRC1, SLC7A2, PELI1, OGN, AGFG2, DUSP16, SPATA2, SUPT6H, BPTF, CENPB, SPIRE1, ZNF2, DDX23, SLCO3A1, FAM13B, CERS4, ART3, TBC1D20, RBPJ, ALKBH4, MPRIP, SLC25A18, PLAGL2, WFS1, SIGLEC8, GFOD2, MAP7D1, PHF2, SLC38A2, PPP1R16B, TMEM26, TIGD5, ATP1B3, ATF7-NPFF, NSD1, ZHX1, VCAN, GID4, ANKRD40, ENAH, CRK, HIF3A, ZNF394, GJC1, RAPGEF2, CRTAP, DUSP14, ZHX3, ZNF835, NFIB, DAXX, KEAP1, SEPHS1, ARHGEF17, ELF1, TLK2, DUSP22, ASXL2, SAP30L, HSD17B1, OTUD1, CEBPA, MYOT, SPECC1L, KIF1C, LAG3, TRARG1, PRDM4, ARG2, PRUNE1, RFLNB, ETV4, TRIM26, FZD9, SH3PXD2B, NELFA, ZNF264, SNTB2, UNC5B, RPRM, AJAP1, EI24, STARD7, CTNND2, HABP2, TFEB, SLMAP, FOXO6, MINDY1, TFDP2, DCAF1, PCYT1A, CTF1, MLLT3, ZNF787, CMTM3, GNPNAT1, GXYLT2, AQP5, ZKSCAN5, FNIP2, CCDC85C, FBL, NCOA1, PHETA1, TIAM1, CEP104, BRD2, CRKL, ZNF771, MORC4, MYO1E, SLC6A12, STAG2, RALBP1, IP6K3, CSRP1, PELI2, PLCE1, YOD1, LTF, LRIG3, MID1IP1, GALNT8, ZBTB7B, FMNL2, CDS2, LRATD2, POLA1, SAMHD1, ORAI2, FAM229A, ASPHD2, ZNF317, KCND3, CLEC5A, NHEJ1, MAPKAPK2, FEM1A, CORO1C, ING2, ERMAP, FBXO5, XKR8, MTRFR, NRIP2, JAKMIP2, PFKP, RAP1A, SLC6A9, CDYL2, SIRT1, FBXO2, GSPT1, FOXM1, PTP4A2, CREBBP, ENPP1, GYPC, ALKBH5, PPM1D, SPACA6, DKK3, ZMYND8, TPST2, ARMC7, KIF5B, RIPOR3, ERGIC1, ADCY9, ZFX, HIRA, MDGA1, VASP, SP1, CD151, ARHGEF10L, MEGF9, ACAN, BAZ1B, PLXNB1, FRAT2, NPNT, TRIM71, CHD7, UHRF1, PSD2, ACY3, AVEN, ITGA11, TEX2, SSH1, TRIM44, CNTF, GAREM2, ZBTB16, CDK19, ZDHHC14, ASXL1, SIRT4, DDIT4L, TAF3, DEK, STARD13, ADAMTSL5, PTMS, ZNF32, TWNK, FANCC, MRGPRF, TTL, BRPF1, TAF8, IP6K2, CAVIN1, CHGA, STARD10, ZNF71, PIK3R5, USP53, SETD1A, CCDC97, RNF216, PRELP, MEPCE, BCL2L1, RNF146, GPR161, PAK4, LIMCH1, KCNN3, CENPO, DENND5A, ANGPT1, EPN3, NFKBIA, WAC, SLC39A11, SMOX, BLTP2, PADI2, UBE2R2, HPSE2, TMEM11, TRMT2B, SASH1, RASL10B, LILRA2, SYNC, KMT2E, ADIPOR2, SPR, GUCY1A1, ELK1, MSL3, SOCS4, GEMIN7, ARHGAP21, NIM1K, SMAD2, ALOX15B, DYNC1LI2, SLC4A2, ZSCAN2, TRIM8, BNC2, EMP3, DCAF7, SLC5A11, DACT3, ZBTB34, DGKG, SLC6A20, SSU72, BTG1, ZBTB5, ZNF250, CCDC149, ZNF639, ARHGEF40, KCNJ16, DNAJC21, CDR2L, RASSF3, A2ML1, CLDN15, SOCS7, BRPF3, ARAP1, ZNF358, FURIN, IGIP, ZNF704, NAA30, HERPUD1, DLG5, IRF2BPL, ATXN1L, SPECC1, SIGLEC1, HARBI1, ZCCHC3, SHROOM3, SENP3, SACK1D, PRKG1, SLC22A15, MAF1, CTCF, CRB2, NRDE2, SLC41A1, WWC3, PDE4DIP, RNF168, MRPS6, SPAG9, DIAPH1, IRS1, ZBTB1, BORCS6, ZZZ3, ADAMTS2, SEPTIN8, ARHGAP10, F10, N4BP1, AKAP19, NCK2, MTCL2, STAG1, CNNM3, HEXIM1, SALL2, ZBTB47, KCTD21, ADAM33, PIEZO2, FAM117B, SEMA7A, ZNF641, CMTM4, MEX3D, FBXO31, H2AZ2, MAN2A2, CLEC4E, TMPRSS5, PGPEP1, SAMD4A, FZD1, ECE1, KCNJ10, SMAD4, GDF11, LSP1, PLXDC2, VPS54, ZNHIT6, IP6K1, POGK, MRAS, GCC1, POU3F3, SMC1A, SETD2, GID8, GOLPH3, CBL, ARHGAP35, TRAPPC10, WHAMM, POU3F2, KLF13, AJUBA, ILRUN, ZDHHC22, TLN1, QTMAN, TMT1B, CYTH3, CIC, KANK2, KDM2A, CEP19, NUPR1, SYNM, SFT2D2, IFFO2, JADE2, KIF13A, TRIM13, TCF20, RASGEF1A, ZNF112, HEBP2, CCDC6, CCDC86, QPRT, SLC38A11, ADAMTSL3, PPM1B, USP2, SUN2, EZR, BMF, FKBP5, DAB2IP, ITGB5, TBC1D5, HSPB2, PRKX, GAB1, THAP11, DRD1, ZFR, VSTM4, HIPK2, LARP6, CBX5, E2F6, VAT1, AXIN1, AMOTL2, PAFAH1B2, DCAF12, SNN, CDC50B, FAM124A, ENTREP3, LOC122455342, UIMC1, FANCE, RAF1, NCOA5, GAS1, CCDC102A, RAPGEF5, TMEM184B, HDAC4, TIMELESS, WNT4, OR7C1, FLCN, VEZF1, HMBOX1, ADORA1, ZNF652, ENOX2, DNAH11, CREBL2, RORA, HIVEP3, LMO3, NF2, SRSF4, RHOQ, LTBP2, MTF1, ZNF219, INO80, RUFY1, SESN1, FOXO4, OPRD1, MOB3A, ACSL1, RCC2, CASC3, PHF23, UBL4A, ZBTB38, SPEN, SMIM3, PRPF38B, SCGN, SKI, RILPL1, BRD10, PHYHD1, MTMR12, MARCHF8, ZNF318, DIXDC1, TENT5B, PARD3, KIF1B, RNASEH2C, IQCE, USP31, DENND11, DENND2A, DLC1, FBXL14, DHRS4L2, HIPK1, MCM7, RBPMS2, RERE, SGF29, SYDE1, CC2D1B, DTX1, BTBD7, TAPT1, MUC4, SETD3, RFTN2, SYS1, ARHGAP11A, SMTN, ACIN1, NFIC, PANK2, CPM, TTC39A, CYB561A3, BMAL1, SORT1, APOBR, KIF13B, ICMT, ANKRD9, IVNS1ABP, DEDD, HSPB7, OTUD4, RAB9A, CCP110, MAFF, ZNF143, UFD1, PPP1R1A, RGCC, CNST, FCHSD2, PPM1G, LCOR, DDX39A, ZNF69, ITPRID2, GIPR, ATP8B2, NBPF10, ZNF8, GPAT4, SMG5, HSD11B2, IRAK2, INTS7, PLIN4, ITPKB, BMI1, URI1, PHF13, ARL10, RMC1, POU6F1, JADE3, ZNF263, MSX1, UBAP1, KCNC1, SIK2, ZNF740, MACO1, RMND5A, KIF3C, ADRA1A, ZSCAN21, SLC61A1, MAZ, SOCS6, CDV3, RAB11FIP5, CNKSR3, HSPA2, DNAJC14, STK4, ZBTB44, SRRT, CHST6, BMPR1A, ZNF438, RAPGEF1, RUBCN, MDM2, DHRS4, SPG21, INKA2, HDGF, TGFB1, PRDM8, AEBP1, TEAD2, ITGA10, USP47, PRRG4, ZC3H11A, ZNF467, BCL9L, WNT7A, RBM17, SCARF2, LCN10, TRIP10, SHISA2, MON1A, TRIR, MAP4K4, DHRS9, U2AF2, FKBPL, CDK2AP1, MS4A14, AZGP1, DOK3, FOXC2, CERK, SYTL3, AKR1C2, PTPN21, CARHSP1, ZNF664, PRICKLE2, TLE4, BRD3, C1QTNF5, PRR19, HECA, SNAI2, CBFA2T3, CENPN, TSC22D3, GNAZ, CAPN2, PMEPA1, SMPD2, NR1D2, CHD4, KNOP1, STKLD1, ZC3H12C, NDE1, ARSL, ERF, ISYNA1, GPER1, AATF, ZNF592, HNRNPAB, SENP2, ZBTB12, SSC5D, RPS6KA5, PPARG, FAM181B, FOXN3, AAR2, TPD52L1, BTBD6, YES1, PPP1CC, KANSL1, MTMR10, SNX27, ZNF511, CHUK, RESF1, CIPC, GTF2IRD2B, PCBP2, AK4, FAM171A1, H3C6, VIT, IFNLR1, SLTM, DHFR, ZNF397, COBL, NGB, FZD8, SAMD1, PPP1R3G, POLDIP3, S100A6, INPPL1, EPB41L1, HVCN1, DRC8, TBC1D1, STAU1, ZFP91, HIGD1B, RNF24, VAV3, COL27A1, LPIN2, DBH, TUBGCP4, NCOA6, MTSS2, NOP14, PINLYP, LPP, RAI2, NFATC2, MITF, PHF21A, PALM3, ECM2, BCL7B, ERBIN, WDR76, KMT5A, SCRN1, IGFBP5, DDAH2, MAPK4, IRAK1, DOCK1, TIMM22, FOXD4, USP54, KIF16B, ZNF853, MSL2, MYLIP, PDZRN3, SGK1, USP34, UNC119B, KCNK9, IGF2, SWAP70, EGLN1, LSMEM1, KCNK12, NCAPD2, YY1, C2orf72, PLCXD2, MAP4K5, PHF19, DNAI4, CLN8, ZSCAN29, G3BP1, AP4E1, EP300, GPN2, IPO9, LY6G5C, PLEKHA2, POLG, CHN2, ZNF768, ILK, ANXA9, KLHL2, NUDT3, JDP2, SLC25A48, RNF130, CARD11, HOMER3, DIO3, NHSL3, MSH6, TADA2B, PDXDC1, PPP4R2, QDPR, MAX, ITGAX, CAB39L, SFRP2, NCAPD3, THOC6, ZNF609, RASSF8, SLC35F2, GIGYF2, PREX1, PPP4R3A, ZBTB2, SLC47A2, CCDC69, HBP1, PROB1, ZBTB40, LEAP2, DYRK1A, AQP6, POMGNT2, CLIP2, CCDC127, ADNP, GNE, UBTD2, LDHAL6A, CLMN, RRAD, AMD1, TMCC2, CHST12, OGFRL1, NAGLU, VPS37D, PAFAH1B3, WNK1, GCHFR, RBM38, ABL2, MSRB3, WWTR1, IQGAP1, MXI1, RAB29, GFOD1, SLC13A4, CEBPG, SLC4A11, FIZ1, PCGF2, INTS15, FRAT1, PCIF1, CCDC160, KCNJ9, ZNF621, C15orf62, NFKB1, GPS2, SIX4, PRMT2, MBD2, KIF19, RYBP, RASA4, FBXO32

Column: NIHMS2099510-supplement-4.xlsx-Correlation_AD_traits-Unnamed_9
Genes (714): NAE1, MRPS18A, PPCS, SCG3, TIMM8B, NEK1, PRPSAP1, SUB1, RNFT2, AADAT, PCED1B, TMEM141, MTR, CFB, EHHADH, CCDC14, PCCB, SLC25A5, LUZP2, INTU, GSS, NEK8, MLH1, ANAPC4, HMGCL, RBP1, SUPT7L, P2RY12, RHNO1, ECHS1, GNL2, MNAT1, C1orf54, NUP85, SEC61B, OXTR, PRMT9, ANAPC10, GK, TET1, TBC1D24, CLIP4, DMAC1, TMEM88, PRORP, BOLA3, MDK, TCIM, NUP37, ME1, KNTC1, ENTPD5, IVD, TMEM161B, MSH3, GSTA4, PABIR3, PDE6D, NUDT6, DCDC2, ADGRF3, LETMD1, IFT43, PSMA3, TMEM168, GARIN5A, DCHS2, MTF2, SLC49A4, IL1RAP, CRELD2, IFT27, ICA1, ZNF138, B3GALNT1, CELF6, PLRG1, IL21R, COX10, SPAG16, KIF22, TRAPPC4, LAT, ACAD9, ATP5PB, GFM2, DDX25, XRCC5, ADTRP, CEP290, CSTF3, COCH, GRIK1, ZMYND12, UFSP2, ACAT1, XPO4, RGS8, MOXD1, ZNF19, LYRM1, NUDT7, PECR, ENKUR, C17orf58, TMEM69, MDH1B, NDUFA10, BDH1, BABAM2, DNAJC10, INSYN2A, FANK1, GSAP, FADS1, OTOGL, WDR31, TXN2, ADCY4, DMGDH, SRI, NDUFA7, ZDHHC23, TXNDC17, RABL3, CPT2, ADCYAP1, RAD51AP1, FRMPD2, GPM6A, CHCHD2, PSMB2, EXOSC7, PAMR1, GUCA1A, C5orf34, SLC25A26, FAM162A, UBLCP1, RAPGEF4, LRRC40, HACL1, BTN2A2, ZNF518A, SDSL, MRPL15, CDC7, NUP133, TMEM67, MYOZ1, UBAP2, WARS1, DPH2, RINT1, SNRPD3, ZNF177, SLC16A14, ROR2, UBXN8, HLA-F, TMEM116, TRAM1L1, VIP, GINS1, MRPS22, CA12, S100A13, ZCCHC7, APBB3, PYROXD1, EARS2, LAMTOR5, PYCR2, RNF181, TFCP2, TSPAN7, TIGD7, ACTG1, DGKH, PLGRKT, SPATA6, CSTF2, PRSS35, MRPS9, CFAP221, PTK6, DDX60, ME3, PPWD1, GPALPP1, GTF2H3, TKFC, SMS, IQCH, ROBO3, OSTN, TRMT10A, MRPL24, ETFDH, DDOST, HAPLN1, REXO5, TM7SF2, CFAP263, DHRS7B, FABP5, LSM3, DNAAF4, PYCR3, ARRDC3, SST, SUCLG2, PRTFDC1, TMEM234, ALDH6A1, DIRAS3, ZMAT1, ATP5MG, FAM120A, BBS4, CROT, KIRREL2, HDAC9, ZNF226, ADM5, KMO, B9D1, PTN, C18orf32, TMEM256, SNRPE, SLC35H1, SLC16A6, MYLK3, DLD, SFR1, TPK1, TCTN3, FADS2, COA4, LYRM9, PCP4, FERRY3, GABRA2, LRRC51, GPHN, UNC13C, COG1, ACADSB, EIF2B1, IDI1, NUDT21, CCPG1, MAK16, TIGD1, CHMP5, ANKRD55, CHML, NDUFA6, NMRAL1, LAS1L, ZNF658, TDRKH, RBMX, LARS1, GLUD1, ATP6V1G1, VPS45, PTCD3, TMEM107, TUBB2B, TRPC3, LAMTOR2, LETM2, RPGRIP1L, HLTF, CEP83, TMEM223, RAB6D, RNF170, DROSHA, ATP5F1A, KREMEN2, NHLRC3, EXOC3L1, TRIM45, LCLAT1, HMGN1, SPATA31H1, GEMIN2, RGS20, JAK3, HEXA, RSPRY1, PLAGL1, NEU3, DNAJC19, ELP2, TRAPPC11, ATR, KRABD5, PRLHR, FBXO4, ZNF682, TZMP1, MKS1, PNMA5, OGA, KIF9, ARV1, IL12A, DUS2, ZCCHC12, RRM1, EML4, ABITRAM, FIGNL2, ZNF736, NAA20, SAMD13, POLR2K, ZNF385C, CHID1, TRAPPC9, NXPH1, SPCS1, TMCO1, PEX7, TTLL1, RERG, CCS, FHIP1B, ZNF18, DZIP3, ACO1, MLF1, DNAAF9, HEMK1, GUF1, UGGT2, MPHOSPH6, HAMP, IGF1, GINS2, THOC7, SCRN3, NUDT2, ATPAF1, ZRANB2, HOPX, EEF1AKMT2, PSME2, CIP2A, TAF1, CREG1, DOP1A, NFS1, IMMP2L, NSUN6, CCND1, FKTN, TRPC1, ZNG1C, TERF1, TAC3, SLC20A1, AMZ2, CHP1, FBXO36, PCDHB15, TASP1, PARP11, KIF12, ALDH1A1, RRAGB, EDEM2, PIR, DECR1, AHCYL1, RUVBL1, NRCAM, AIF1, TLCD1, GRIK2, PDHX, LGMN, PPEF1, ZNF169, NAT10, PPIP5K2, AP4B1, ZNF512, SPRED3, SEC22A, WDR75, TTC14, EID2B, SPAG7, SDHC, SCG2, HSD17B8, TBCA, INTS3, KHDRBS1, MPV17, PCP4L1, GARNL3, GPCPD1, MTHFD1, C5orf22, SHISA6, TMED4, ENPP5, LYPLAL1, BRWD1, BLZF1, DDB1, GCSH, KIF20B, SKIC8, GART, SKP1, ACSL6, GPRASP1, PPDPF, PTP4A1, ZNF441, IMMT, AIG1, IFNAR2, CIMAP1B, DMKN, SCFD1, MNDA, MEIS3, NOS1, TSPOAP1, DCDC1, ERMARD, PA2G4, MRPL30, TNFRSF18, HLA-A, ABCD2, NAT16, TAF1D, RNASEL, CHCHD7, WDR54, PHF20L1, HMGN2, N4BP2L1, PCYOX1L, TATDN3, HIGD1A, MRPL58, IDH2, MECR, ACTR10, WBP1, MED29, ABCC11, MVP, SGIP1, ALG6, TM2D1, DHRS7, HNRNPH2, BATF3, RPA3, TCERG1, TSN, TCEAL4, C2, MYSM1, MYCBPAP, CMTM5, GSTK1, EOGT, DUS4L, PDCD6, MPC1, IQGAP3, ABCE1, TXNDC15, ZCCHC9, RIMS2, VPS8, DCAF16, SDHB, CNPY2, EFR3B, BFSP1, TAF9B, PPIH, PGAP2, MRPS16, GHITM, COPS8, OCIAD1, CFAP298, COMMD3, ALDH5A1, ST6GAL2, HNRNPA1, HDIP1, DNAJC18, HMGB3, CNTNAP3, UBE2V1, ACP1, VGF, MRPL13, RBMX2, EPCAM, VMP1, ZNF334, MANBAL, PRPF4, LAMB1, C11orf65, SPATA20, TRAPPC6A, TRAPPC1, SHC1, ADAM15, FARSB, ADHFE1, NPM1, COA3, KIAA0319, ACO2, SLC35A1, LGALS3, NAA10, TMA16, TAC1, CLEC3B, SRP54, TBP, COX15, ARSG, DIABLO, MRPS25, NDUFB8, ENPEP, ORC3, AGL, INTS14, RBM12, TCTN2, ME2, TAF9, RIC3, PRKAG1, NDUFA5, DNAAF11, SUGCT, TTC19, IARS1, ZNF442, CDCA8, LRP2BP, SYTL2, BEX3, ZNF320, TRIM66, VWC2, MRPS28, TRAP1, BBOF1, ALG13, CXCL12, TTF2, ALDH2, ITFG1, SPON2, MROH7, PRR13, MTARC2, SRP9, GFM1, EPHX2, USP4, POLR2G, IL18BP, HMGCS1, EXOC1, NSMCE1, HADHA, DYNC2LI1, AGBL1, ASMTL, TCEAL5, BCKDHB, PPT1, RANBP17, ABHD11, DPH6, PDZD11, APOL6, BPHL, CDC23, COX18, CDC16, RUFY2, DCT, CORT, MPPED2, MBTPS2, CFAP69, PMS2, DNAJB11, ABCC12, GLO1, F3, ZNF215, ZNF875, NIPSNAP1, SNRPD1, KLHL14, NRP1, MALL, DHX57, HMGB2, COL4A3, COL4A4, VEZT, CRISPLD1, ARMCX5, FKBP3, LSM5, RNF43, TBC1D32, CMSS1, RIMS1, SEC23IP, TUFM, MSLN, KIFBP, HK3, IL36R, GNG4, SNRPA1, REPS1, CH25H, GLOD4, ATXN10, PMS1, COL17A1, KLHDC9, VIPAS39, ADAT2, WBP2NL, ZCCHC17, VPS25, TOMM6, DNAH7, MICOS13, GALNT11, UQCR10, EIF4A1, IFT25, SLC17A8, SLC25A33, TMEM68, PLAG1, RPL15, HMCN2, VPS33B, OLFM4, LAP3, GOLT1B, BEX2, PAAF1, GLT8D1, NOX4, L2HGDH, PPP1R2, ZNF706, RPH3A, PNPLA4, MSH2, PDE10A, AIMP2, NIT1, ATAD1, UQCRC2, NTM, PENK, SWI5, TMEM14B, EMD, RIDA, HSD17B12, FAHD2B, MAP3K13, SPRY4, TARS2, MCCC2, LGI2, RUSF1, EXOSC1, IL33, CCDC122, GLB1L, BEX4, RARS2, FUBP1, PLXNC1, RANBP1, GRM3, OR10A2, SYTL5
